Paper: PMC12789448
Source: Rummagene, which extracts columns of genes from supplementary tables. Genes are given as human symbols even where the study used another organism, and not in the table's order.

Column: 41467_2025_67017_MOESM1_ESM.pdf-0-Unnamed_0; 41467_2025_67017_MOESM1_ESM.pdf-2-Unnamed_0
Genes (20): CCL3 IL4 CCL13 CCL22 IL2 IL17A IL5 IL10 TNF TSLP CCL2 IL15 IL6 CCL4 CXCL10 IFNL1 IL7 CCL17 IL18 IL13

Column: 41467_2025_67017_MOESM1_ESM.pdf-3-Gene
Genes (34): TNFRSF18 TNF NKG7 CCL4 FOS EGR1 IFIT1 CD69 BIRC3 IFIT3 MX1 CSF2 LAG3 SERPINB9 GNLY LTB PRF1 NR4A2 IFNG REL NFKBID JUN FCGR3A GZMA XCL1 GZMB ISG20 NFKBIZ TNFRSF9 XCL2 CCL3 ISG15 CRTAM NFKBIA
